Paper: PMC10033758 (part 4 of 4)
Gene lists read by software from the paper's tables and supplementary files (Rummagene). Names were converted to human gene symbols, whatever the organism studied; row order is not kept.

Column: Table1.XLSX-SKOV-3HvsN20-Unnamed_6
Caption: Click here for additional data file
Genes (1368): RTRAF, ZNF780A, TNIP3, LITAF, WNT5A, SLC38A7, CGGBP1, KLHL11, CGB7, UPP1, FAM91A1, RUMY3, TDP2, CTNS, ANKRD42, PEPD, DMKN, MXRA8, TUBB4B, ZCCHC8, ZBTB35, PLEK2, POTEI, INHBA, TNFRSF10D, RAB3IP, NPY4R, PPP2R2C, GDA, NFASC, CREBRF, IGFBP3, POFUT4, MNMIP1, GDAP2, HSPD1, TACO1, MLLT11, NCAM1, ECSCR, ZNF780B, RFNG, GINS4, CENPH, CDCA8, GABRA3, ANKRD36B, H4C4, PHF14, TMF1, RDH11, H3C7, KIF3A, COL8A1, MCOLN3, CTHRC1, H1-6, ADAM10, ARLN, SLIT3, SYCE2, SLC4A11, CYP24A1, ASS1, HDDC2, CLCN7, TGM5, GOLGA6L9, VRK3, TMED9, NLGN4X, MEAK7, STON2, TACSTD2, RAB11FIP2, SYT15, PTGFRN, PDE4D, IDH3A, ZNF185, MPST, CKAP2L, SNTB1, DDRGK1, ENPP5, GRINA, TUBB8, FEN1, H2AC15, ARHGAP31, BST1, BTC, MOCOS, TRAIP, TMEFF1, PYGO1, PECR, PGK1, IFT74, TENM1, ICA1L, ROCK1, ATP1B1, SLC2A14, GUF1, TSEN2, FTL, SGPP2, PARD3B, XPOT, KAZN, SEPSECS, SLC2A3, RCAN2, ALOX5AP, RIMOC1, SUPT7L, CARS1, CCDC47, RICTOR, ERG, AARS1, CDKN2AIP, FRAS1, ALDH3B1, CSRP2, PBX3, PGF, KRTAP2-3, LAMA1, CDCA5, UTP15, MIA2, EPB41L1, PLCD3, JUN, HS3ST3A1, H4C5, ZFP69, PMAIP1, H3C15, HMGA1, FGF5, POLH, MMP24OS, TAGLN, MAP2K5, MAP3K7CL, OR2J2, NPIPB3, MAP3K6, ARID4A, ZNF37A, DOCK2, CLHC1, ZNF605, ROCK2, PLAC8, HIP1R, OAS3, RESF1, CDKL3, ASF1B, HSPA4, SLC1A5, EDNRA, CTH, ANO5, PARP14, CEP15, KIF22, TBCK, FAM162A, TRIM33, DNAJB14, PPAT, USP2, CHMP1B, PSRC1, TUBA3E, TMEM33, ARMCX5, PDCD1LG2, CHAC1, CLDN10, UPK3B, MMP24, CENPN, ALPG, ANO4, DEPTOR, CCDC110, RPRD1A, ERICH2, GJA1, FN1, ZFAND6, ABHD14A, INHBE, MFAP5, SNAI1, SMPDL3A, CAMK2D, CNST, TPBGL, ADAMTS15, ZNF585B, AREG, SYT14, TRAPPC8, B4GALT2, SMTN, PTHLH, CLINT1, TNKS2, NEXN, TNFRSF11A, MAP2K6, ME2, FRRS1, ANLN, CBX4, PREPL, KIF27, ZNF211, RACGAP1, ATF3, MAST4, PPP4R3A, TSNAXIP1, ZNF850, AFF1, MAK16, XKR9, TTK, ZNF638, GULP1, APPBP2, SKA3, CSNK1G3, CLIC1, MRPL58, LPCAT1, AK1, SFI1, ZNF285, PMP22, EEF2KMT, HNRNPLL, MT1A, IKBIP, SNAI2, SEC63, ST8SIA4, SNX2, TAGLN2, LUC7L, PITPNM2, C12orf76, ILK, GSR, TRNAU1AP, PCDHB6, PIK3C2A, ATP11C, NR2F6, RETREG1, NCOA3, SCFD1, FAM117B, RASSF6, ABCC1, C20orf96, AHCYL1, CLIC6, LTBP3, SRGN, RMC1, ESRP1, ASF1A, STRN3, IFT57, PREX1, ZNF419, DYNLT1, RUMY1, LSMEM1, PTER, ZNF33A, SOBP, RIOK1, GNGT2, H4C1, SIPA1L2, FIBIN, ST6GALNAC4, PPIG, DYNC2H1, SLTM, CLEC2B, ALDH3A1, MGAT4A, RWDD2B, RMND1, ZBTB8A, LONRF2, H2AC8, SLC25A29, TLR6, IDE, PLPP3, IGFBP5, KIAA1549L, NUPR1, EREG, TRIP13, TRAPPC6B, PELI2, H3C1, SNCA, CAD, CPEB4, PDE10A, IFT122, NPIPB15, DDX11, DCLRE1B, BAG4, THBS1, PPP4R3B, CNOT2, ZC3H13, PRKAG2, ASAH2, H2BC9, PYROXD1, HAVCR1, ACAA2, TNPO2, LRRC3, CLBA1, KIF24, SCN9A, TSKU, GIN1, IFT43, RUFY1, TMEM135, FXYD5, F3, KLHL5, PDPN, PPP1R15B, TAPT1, GPRC5C, RASSF2, CFAP91, AQR, H2AC12, CALB1, AFF4, IQCK, PSAP, PLVAP, FAR2, CXCL1, BCLAF1, C4orf46, U2AF1L4, ACKR3, FYB1, RRS1, NDUFA12, TCIM, DOCK4, CPA6, OSBPL11, MFAP3L, WDR19, TSPAN13, PRSS3, MT1M, HINT3, PCSK1, CHURC1-FNTB, ATG2B, GRPEL2, TMEM223, ACSL3, SUSD1, EFHC2, MAP3K7, PLPP4, OSCP1, GDF15, RFX3, GIPC1, SEC14L2, VASH1, GRIN2B, AKR1C2, FBXO30, SERPINA9, C12orf75, IL1RAPL1, LAMC2, MRLN, USP47, TMEM120B, H4C2, THSD4, ATP6V1G1, ASAH1, KIF2C, HOXB6, WDR35, WDSUB1, PCSK5, H2BC12L, SYT16, ERCC4, ALDH3A2, RNF6, JAM2, F11R, FBXO5, NAA50, RAD54L, DNMT3B, PPP1R13L, PIKFYVE, KIF18B, CENPW, PDLIM1, H2AC13, FRMD4A, ALDOC, SORBS3, GATAD1, NT5E, LYG1, MYEOV, ATP6V0A2, SLCO4C1, NPIPB11, THOC2, MMP2, BRAP, MCRIP1, NTN4, ADAMTS5, BAMBI, PGAP4, RAB3D, TFPI, PDK1, TUBA4A, COG5, RNF214, SLC9A4, NDRG1, USP44, RUNX2, CDH13, TSPAN18, PTTG1, TSTD1, CBLN2, MAGEB2, MMD, NMUR2, HDGFL3, SLC47A2, LRP6, CD40, MBNL2, FLAD1, FAM86B1, MARVELD1, GSTM3, EMP3, UCHL1, GALNT2, RB1CC1, SPIRE1, SUCLA2, CFAP298, DCPS, EEF1E1, PADI2, EIF2S2, FMN1, SENP7, LRRC41, VKORC1, TNFAIP6, REV3L, H2BC21, WAPL, USO1, ZBED3, PKP4, RBM41, DDX21, RXFP1, ZC3H14, DCUN1D2, HEY1, TCP11L2, AP1M1, ARHGAP11B, PGD, SFRP1, RPS6KB1, MSANTD4, IL32, CCN5, ACSL1, SAP30, SYTL3, SAMD8, H2BC18, ATP8B3, ZMPSTE24, KSR1, IARS1, RASSF4, COLEC12, RUNX1T1, CFAP97, CDC25C, ADAMTS1, DIAPH3, GFPT1, TRO, IGFBPL1, KLHL8, GLB1L, RFTN1, SESN2, MTPAP, TCF12, NFAT5, PRMT3, IMPA2, HOXB2, PFKFB3, SLCO2A1, MIF, ZNF320, TIAM1, CNIH3, CCBE1, SERPING1, SHMT2, STK33, ETV5, KRT81, PI16, USP53, TYW5, H3C8, PTPRR, LPXN, AKR1C3, HECTD1, ARL6IP6, KRT85, SACK1B, H2AC20, RPGR, EFCAB10, SEPHS2, NUBP1, SLC34A2, CFAP299, RELL1, SLC51B, GLIPR2, SPANXD, TPM1, SLCO2B1, SLC16A2, GGNBP2, COL5A1, GYS1, YARS1, SLC35F6, NAV1, DENND2A, TRAPPC1, MPP1, NT5DC2, SCYL2, SNX33, ATXN2, H2BC13, CLDN7, FGF1, NXPH3, H2AC14, FLYWCH2, CCDC169, MYADM, PRADC1, ZWINT, SLC46A3, DERA, FYRD1, RANBP2, CDK15, CFAP36, SMOC1, COA7, PKN2, SLFN13, CSDE1, GLIPR1, TMEM47, ULK1, H1-5, TIGD2, FLNA, SIRPA, ARL13B, SYNJ2, NKRF, CKS1B, RMND5A, TMEM140, HOMER1, SERPINE1, PLCG2, CENPI, APOL1, SRSF6, FAM216A, QSOX1, NUFIP2, H2AC4, SRPX, SPDL1, SEMA7A, TBC1D30, ADAM12, TENT2, SAT2, FKBP5, SETSIP, ACAD11, CA9, ZNF534, MT1G, CALM2, UBR5, ZNF699, CPEB2, RNF26, MYH9, DPY19L3, THAP6, RIMS2, ITGB3BP, UGT8, C1QL4, KCTD11, AMTN, RUMY2, MMP13, RIMS1, EYA1, PCSK6, CUL5, PRRG4, SUPT20H, P4HA1, LAPTM4B, CDK2, RCOR3, PAXBP1, ZNF717, RIOX2, HSPG2, ZNF33B, MND1, PDZD11, PRDX4, ZDBF2, EDN1, SLC25A27, RTN4R, NDC80, SRPX2, STEAP3, DNAJA2, TOB1, WARS1, SUDS3, BIRC5, SLFN5, ITGB3, KLF4, F2RL2, CENPV, TMEM45A, TMEM37, TMEM67, H4C13, DAW1, VEGFC, CNOT11, CGB8, NUDT4, CSRP1, H2BC11, JCAD, SFR1, MT2A, TNNC1, PRSS12, YBX3, PXK, POLR3E, RNASEH2A, ABHD11, RFLNB, CDK1, TIMP3, ANKRA2, SRFBP1, INTU, LIG1, CLVS1, TSGA10, BCL2L12, BDNF, CD274, PLIN2, DHX36, PRDM1, HKDC1, PRIM2, SELENOK, PPP1R3G, SLC6A9, ZNF395, SOCS4, FGF2, PSD3, SUV39H1, ITSN2, ABCG1, TMEM126B, VGLL3, CFAP45, SLC16A5, SLC47A1, ADM, SRGAP1, HK2, RHOF, THNSL2, CCNL1, RASGRF2, MRPS5, POLE4, ADA2, HERC3, MN1, P4HA2, H1-3, CAAP1, ZFYVE16, CADM1, B3GNT4, CALR, GINS1, C1QL1, CXCL2, ST3GAL4, CCNA1, COL6A2, HIVEP3, FAT4, NEK5, MAMLD1, APOBEC3G, KIF21A, POU6F1, H4C3, SPOCK1, ZNF114, PDE11A, ALDH1A3, CHP1, LGALS3, NPIPB5, CDCA3, ATE1, LIG4, PIK3R3, PNN, ATF4, VIM, NPIPB9, SENP6, AKR1C1, NAGA, CXCR4, MARS2, NEGR1, NMU, PCDH11X, SUSD2, ADAP2, H3C2, RCN3, ADGRG1, UBR7, FOSL1, HAGH, CCNE2, MALL, GNE, E2F7, FOXA2, UNC5B, TMEM98, ZEB1, SLC48A1, PCM1, PAG1, IGFBP2, SQSTM1, CYB5A, NEIL3, BCO1, SLC25A33, ELOVL2, DMTF1, H2AZ1, CD34, CHD1, COX18, FERMT2, LAYN, UGDH, MAP2, COL6A3, LRRC17, CDH1, PPARGC1A, FGF18, TUT7, TGFBI, FOXO1, CDCA2, ABCA3, ATRNL1, RIN2, H2BC17, PACC1, H2AX, FBXO43, CRABP1, TRMU, MYL9, SIX4, ZNF260, ZNF112, CABLES1, AKAP8L, SREK1, ANPEP, DENND10, ITGA5, ZNF148, PRELID2, ITGB6, ZNF585A, APOL2, ENPP4, ZBTB2, MT1F, ATP2B1, HLA-DMA, MOXD1, ETS1, IHO1, MECOM, H4C9, CUL3, GOLGB1, DNAJB13, GLI3, ZNF711, ZNF83, RRAGC, WFDC2, FABP6, GADD45A, RBP7, HDHD2, MT1X, FANCG, HSD17B12, DPP4, KIF5B, ZSCAN32, PPM1A, ARHGEF39, DKK3, SREBF1, ZNF146, LTO1, ETFRF1, EGLN3, TBC1D1, ADD2, PLP2, STC1, ZNF280C, RBM39, SACM1L, COL6A1, NPIPB8, VSTM4, TPD52L1, UBXN4, UVRAG, AKT3, NCOA1, VSIG1, EGR1, HIF1A, TNFAIP8, PCDH10, PAK3, UBQLN4, ASAH2B, DDR2, PRR16, UBE2Q1, NPL, MTHFD2, CCNA2, KCTD10, BTF3L4, GAPVD1, PSAT1, RPAIN, FABP5, LRRN4, ME1, OPN3, GAL3ST1, TMEM184C, MKNK2, IFT38, LRPPRC, MAGEC2, SETDB2, APOBEC3C, ZBTB7B, KIT, ITPR1, CEP19, FILIP1L, NRIP1, SLC38A2, FEZ1, SIRAL1, COL5A3, NDNF, MMP10, SPARC, POLR2H, CRB3, ANKRD13C, PPP2R5E, SERPINA1, LGALS1, HLA-DPA1, LSAMP, GPR158, HES1, RFTN2, DOCK11, PLAUR, IGFL3, GPT2, KCNH1, KMT2C, RNF10, SNX1, HSPA9, OIP5, SLC29A3, CDC37L1, AURKB, MAD2L1, PSG3, TCF19, ARHGEF3, NGEF, SLC44A2, CAVIN3, ZNF174, AKAP9, SLC44A3, TOGARAM1, SLC7A2, PRPF39, CLK4, EPRS1, SLC43A3, CERCAM, TMEM192, GALNT14, NPIPB4, FAM169A, ZNF493, PCK2, ZZZ3, C1QL3, GTSE1, TMEM171, PCDH11Y, PGPEP1, CMTM3, ANXA8, TENT4B, UBE2H, VDAC3, SYTL2, VPS11, S100A2, CCNF, APOBEC3D, PSPH, ZRANB2, INSIG2, GCLC, ESPL1, SEC61G, ABHD3, CD163L1, CPSF2, UQCRH, RUNX1, CFAP54, ESR1, JAK2, PDS5A, EPHA4, CPD, TARS1, MYL6, NRSN1, SIRT7, PKIA, KCTD19, FLOT1, SACK1D, LSM3, CLDN16, SLC6A17, ETF1, ZNF480, CNN1, ZNF24, NID1, ID3, ADRB2, PAIP1, H2BC26, DDX52, PIH1D2, PTGS1, ASNS, ADSS1, LVRN, IGFBP1, PPARG, FBN1, ZNF606, RIBC2, KIFC1, GOLGA5, ARFGEF1, NCOA7, NSD3, H1-2, GABRQ, H2AC21, FDX2, LTV1, ADCY1, SIRT1, MT1H, TGFA, NCALD, OLFML3, PRPF38B, DNAI4, POTEF, AKR1B1, G0S2, TDP1, HOMER2, KANSL1, CAVIN4, TUT4, EIF4G3, TMEM14A, LUM, CASP14, WASHC2C, NFE2L2, TPM2, RASD2, MAP4K3, EZH1, PXMP4, NSUN2, WDR12, TRIB3, JHY, RPL39L, PPP1R13B, FAM107B, HAS2, PTPRD, TENM2, COL1A1, ACADSB, GCNT3, PLEKHF1, GPR176, CPNE8, TMEM86A, PLAAT3, TKT, SPANXA2, TLL1, PGAP2, KCNK1, SPOCK3, MRAP2, OXTR, LPCAT2, ZNF610, NCAPH, RND3, HDIP1, NID2, SLC6A6, AMMECR1, ARHGAP12, KCNMA1, SMCR8, LONRF3, SLC26A11, PKD2, ELMO1, PLAAT2, NCK1, CXCL16, GOT1, POPDC3, H1-1, RNASET2, UBASH3B, SPHK1, PAM, RRAS2, CCDC88C, TRAF4, ZNF528, S1PR1, PRPF40A, TLE4, C8orf34, NEMF, ZNF354A, CREB5, LOXL1, HMGB2, ANK1, AFTPH, GJB2, H2BC3, TMEM175, DDIT4L, TXNRD1, ECHDC1, ARL4C, PSMC3IP, DCAF10, VPS26A, IVNS1ABP, QPCT, PLEC, IDH1, RGS5, MPZL2, GNG4, TMEM268, H2BC5, INPPL1, BLTP1, DDHD1, HEATR5A, CGB2, ARHGEF6, RAPGEF3, HNRNPH2, ST3GAL6, TNC, H4C8, IRS2, SLX4, GAS6, CEBPB, PCBP4, ARRDC3, CARD10, RRM2, NCOR1, ZC3H15, PDIK1L, DPYSL3, TSPAN5, SHISA2, ZNF676, PJVK, RABEP1, RHEX, DNAJC7, PYGL, HJURP, ZNF391, SLC7A6OS, ECH1, EHF, SYDE1, TOX2, ZNF385D, CKS2, CEBPG, LURAP1L, GLIS2, SKA1, EYA4, COL4A3, DDIT3, PLAAT4, TGFB1I1, NCBP2, CD44, TROAP, COASY, AJUBA, FPR3, KMT5B, NREP, SLC22A15, SPANXA1, PLAAT1, SCD, BKGD, CBS, QRSL1, SSB, MT1E, MAPK6, TXNL4B, NAA15, MED22, ALOX5, ANKRD10, EEA1, GFRA2, NQO1, VPS13A, MFAP2, RPP38, ZNF713, CYSTM1, TACC3, ZNF773, TCAF2, APOBEC3F, CGB1, RAB9A, ATR, MYBL1, ARHGAP24, SLC22A17, ZSCAN31, OAF, OPRPN, ATP6V1A, SLC29A1, PLEKHA3, PHF20L1, RANGAP1, PID1, FIP1L1, CENPB, IFRD1, PRKCI, JMY, CLCN6, UAP1, PLAC8L1, MOB1B, MISO1, ZNF532, SERGEF, TAX1BP1, THAP1, ADGRG2, CD109, PROCR, PMS2, UBE2C, STX3, ODF2L, SLC16A9, TOP1, PALM2AKAP2, FAM8A1, IDH2, KLHL23, E2F5, JMJD1C, H3C10, NPIPB6, ZNF584, TCF4, TRIM2, S100A10, ATG16L1, TRIQK, PPM1B, SLC30A1, EPC2, CALM3, SNX13, HSPA5, POLR3B, NAB1, TMEM267, ABCA1, DCHS1, TIMP1, POLR3F, OLFML2A, HNRNPH3, FUBP3, UHRF2, TM4SF19, HNRNPA1L2, VCAN, SPC24, NRCAM, HS3ST3B1

Column: Table1.XLSX-MIA_PaCa-2HvsN20-Unnamed_6
Caption: Click here for additional data file
Genes (1069): SORT1, TTLL3, RNMT, RSPH3, KATNAL1, MAP2, SNX16, NOL10, NEDD4L, PHF21A, ZC3H6, SHOX2, GUK1, SRF, KRABD4, GCSH, VLDLR, ALG2, PRRG4, TSEN2, SCLY, SYNCRIP, EFNA3, CCDC7, ANKRD37, CCDC102B, IRF9, EIF3A, SERPINE1, COMMD5, SLCO1B3, HTATSF1, SAMM50, RRAGD, DOLK, KMT2E, SLC5A6, SMIM12, JAM2, CYB5R4, MPV17L2, NF1, KMT5A, DEGS1, SURF4, ARL6IP1, DAGLB, EIF4E, ATP6V0D1, FLNA, ALDH4A1, OASL, PRND, KPNA2, G3BP1, SRSF3, CHAMP1, STING1, HOXA13, CD68, DUSP9, PDCD2L, TNFAIP3, CNNM1, REEP4, DDX46, BID, GLRX, AURKA, AMD1, ADSL, UNC119, GORASP2, SNRPA, PSMB9, MAML2, METTL2B, BTN3A2, PMP22, HLA-C, CDON, CS, KCTD7, OSBPL10, MTRR, LETM1, NAA50, RNF24, GOLGA8O, UPRT, YWHAH, ZNF532, C1S, ROR2, SLC16A1, LSM1, RRP1B, FBXO16, ACTL6A, MRPL17, NCOA5, TIMM50, TIMM21, EDARADD, PLEKHA2, MON1A, MMP24OS, BCLAF1, VAT1, OSGIN1, KCTD11, SPRING1, SMAD6, TRNAU1AP, STAG2, TRIM16, MAPT, SPATA2, TXNDC5, STIP1, NIPAL2, PNMA1, ALDOA, KDELR3, TMEM201, TACC3, RUMY2, KIAA2013, RASSF4, CNN3, TBC1D9B, CDC123, TIPE1, CASP8, PSMB8, RGS5, CFAP300, PPIF, FUZ, PIK3C3, ADM, HCN1, PNRC1, RBM14-RBM4, ZNF470, BUB3, PPP6C, PATJ, DDX56, ZNF585A, PDE10A, CXCL5, ABCB6, CUL7, FAM162A, USP10, CTXN1, MAK16, S100A6, LONP1, LMNTD1, TDRD7, GPR19, NDUFS6, MPI, WDR54, GPHRA, SLC7A6, IFRD2, MINDY1, PPFIA4, CSPG5, MEF2A, PDE2A, PHF12, GABARAP, THRA, AKR1C1, STRAP, XPNPEP1, SLC35F6, GLIPR1, COA7, ZP3, SETD4, ARHGAP31, SFPQ, SLC19A1, RNF125, ASCC1, DDX20, TPRG1, IL17RE, FAM13A, FASN, LYAR, NOL6, NIP7, HMSD, ISG15, HOOK2, TFAM, MRPS27, ACAP1, NCEH1, RRS1, SYPL2, ZNF83, BHLHE40, SHROOM3, USP37, GPR3, DNAAF9, RBM4, MAT2A, ID2, GYG1, NEK11, NR1D1, CARMIL1, STN1, ISG20, MAGED2, TET1, PCMTD1, P3H4, DNAJA1, FKBP10, CSNK2A1, AKT3, POT1, YEATS2, EGLN1, NUDT4, HNRNPAB, SELENOI, GTF2A2, ARAF, SIX1, CCND1, S100A13, ESCO1, ADD3, SIK1, VEPH1, DDIT4, FAM86B1, MARS2, MANEAL, CSNK2A3, DSEL, H1-0, DDB2, TCF7, MRPL51, RAB3A, UBE2N, TRIP13, AKR1C2, CTBP1, ZNF121, XPO1, CDC20, RUMY1, PPIL1, ARFGEF3, KLF2, MIGA1, CCL5, NOP16, CRELD2, SLC38A12, HILPDA, IFIT2, FYTTD1, PRM2, PEX3, MTMR11, NOC4L, SLC27A4, SPRTN, NDUFAF5, PRCC, COL6A1, NOL9, HLA-F, HOXB8, KIAA1328, NOP58, TIMM44, STS, BIRC3, TMSB10, DPH2, IGF2, KNOP1, SMAD9, NEK2, CIAPIN1, EBP, PTGR3, TUBB2B, DHX34, ZNF398, MMACHC, ARRDC3, PSRC1, EFEMP2, METTL15, SUSD4, DEPDC1, ADAM22, MTR, PDE9A, TMEM109, KIF18B, RBM14, COL6A2, ASPH, UQCRFS1, S100A4, NT5DC2, CMC2, F2RL1, RFLNB, ANO6, HTRA1, CLK3, GLRX5, IL10RB, BNIP3L, PAQR5, KCNN4, NAE1, H2AZ1, S100A3, ARMC6, TAF9B, COMMD6, RIGI, YTHDF1, MRPL28, STMN3, CCT6A, SLC35E1, RALGPS2, DMXL2, MINK1, KPNA5, NIPA2, BTBD8, HBP1, ZNF391, ANAPC13, EFHC1, ABCC2, ZNF345, TUBB4B, NOLC1, F2RL2, IFIT3, GEMIN5, ATP2A2, WDR5, IRX5, RNF122, HMGCL, ATP6V0A2, CD40, RIN1, TIMM10, DDX41, ETV5, GLCCI1, PLK1, RRP36, MLLT11, ARLN, SEC61G, ASNSD1, ADORA1, PLS3, C8orf58, KIF3C, SRRT, ELAVL1, LARP1, RBM8A, P4HB, PDK1, CCNB1, KNSTRN, POP1, SNAI1, NDRG1, B2M, UBIAD1, CDC16, UPK1A, SACK1D, SPMIP4, SEC24D, CTNS, HSPD1, COL6A3, PSMB2, SLC67A1, MEIS3, CDA, CFAP299, UHRF1, ARHGDIA, CHST15, YPEL3, SUV39H1, ING4, TRPT1, QSOX1, PARP3, SLC39A3, G2E3, PTCH1, PLXNA3, PPP1R2C, CNN2, TMEM65, WT1, P2RY6, ABCE1, TPD52, CTPS1, NSUN2, PA2G4, BAG2, FAM168A, CCNG2, SPICE1, RTCB, LPCAT3, RNFT2, HLA-E, BCL7A, PPM1N, CMAS, DRC9, TYW1, CHAC2, ZNF674, INPP5A, HOXB9, RNF213, PITPNA, SDCBP, PIAS2, NAA15, COL1A2, FLAD1, HDAC2, PNN, GBE1, CYCS, ZNF292, SRSF10, MRPL36, UBE2H, APAF1, GTPBP4, POLR1C, H6PD, BRSK2, MUC1, CKS2, RAD23A, ATG16L1, CCNQ, PDK3, TRANK1, TIMM23, TNNT1, RAB11FIP1, STARD7, LCOR, SRSF7, BCKDHA, CCNB2, CRLF1, MNMIP1, ALG8, OFD1, S100A5, DAZAP1, LTV1, IL18, HASPIN, DNTTIP2, GART, PNP, DDX60L, GPATCH4, GRAMD1B, KIAA1549L, PFKFB3, WDR82, CLEC2B, UGP2, CCT5, CCDC91, NOL3, RASSF8, ERO1A, NFKBIA, GPER1, SFXN3, SEMA3A, TMEM33, FLI1, MOCS2, ZNF654, RHOB, HCCS, TFRC, AKT1S1, IER3, NUP88, PPM1D, DOK4, FHIP1A, CSRP2, SAT1, GNAL, ALDOC, TAFA2, UBR1, CYP11A1, DHX58, BBS9, SLC7A5, ATP6V0C, CCNA2, HNRNPH3, PGK1, OPHN1, KCNQ2, PGRMC2, FCHO2, HK1, SPAG9, PPRC1, EIF2AK4, ZC3HAV1L, MAP2K3, PDLIM1, NRF1, SEC14L2, LPIN2, IMMP2L, SLC9A7, EEF1E1, DDX28, RXRA, PTPRH, ABCF1, SAP30, OCLN, L1CAM, TRADD, DCAF5, FJX1, SLC35A4, TIMM13, GSPT2, JUNB, CHST10, BKGD, PITX1, TMEM116, RBPMS2, AMZ2, SMIM30, ANKRD12, KRTAP20-2, TRIM73, SMNDC1, SLC37A1, ATG2A, PANK2, MEAK7, WWC2, UTP15, RAB3D, TMEM154, DNAAF5, AFF1, PPP1R3E, PSMG3, UTP11, ICA1, GSN, BTN2A2, TIMM22, TLNRD1, RAB17, PRRC2A, PALLD, WDR4, ANKRD36, HYKK, ANAPC7, KDM7A, CCDC122, MT-ND3, NPM1, PIGW, LNPK, LIFR, LY6E, TRIM38, DNAJB11, SNRPA1, HMGB3, ZBTB41, ANKRD36B, TGFB1I1, RAN, SLC2A13, NFKB2, TSC22D3, DDX39A, RNPS1, VMA21, CAST, MALSU1, RPL12, ARL5A, SHTN1, EEF2KMT, DUSP15, ZNF226, BIRC2, FEZ1, C1QTNF6, MRPS17, MXI1, IDS, LBR, DDX3X, ERI1, HIF1A, NT5DC1, STOM, C1QL4, OAF, GRK6, RBM43, PPP2R5B, MCAT, MBD5, CALB2, TRIM34, IFIH1, PRC1, ZNF395, RALGDS, FAXDC2, CNOT3, RIN2, SPAG4, CERCAM, STX4, WFDC10B, MAP3K8, PLIN2, HOXC8, NUDT19, OXNAD1, IFITM3, RPL5, SLC44A2, TOE1, RAB8B, NTAN1, HSF2BP, LAPTM5, TRPC1, ILF2, DARS1, THAP4, RNF167, GPAA1, HK2, VAMP1, MRPS23, CFLAR, KDM3A, RANGAP1, SP1, CFAP96, TRPM7, ZBTB1, ADAM17, KIFBP, ROR1, TFB1M, TAS2R14, SURF2, DEPP1, HFE, CHORDC1, ATP7A, AMPD2, WBP11, P4HA1, PRKCZ, APOBEC3F, DCP1B, NDUFAF4, L3MBTL2, METTL27, SULT2B1, LRRC37A, URB2, ZMYM3, FAM228A, SBF2, CNTROB, HLA-B, RALGAPA2, POLR3H, HMG20A, PHC1, ADAMTSL1, PSMA5, AHSA1, KRT8, TAS2R19, FOXO3, PCDH15, PRXL2A, MARVELD2, ODF2L, NUP35, PFN2, HDAC5, APOBEC3G, MPZL3, SKIC2, HMBS, SPTSSA, HEXA, XRCC3, SEMA6B, TMEM141, CALM2, MRPL38, PBX2, KIF23, MTA2, ZBTB25, CNGA4, TMEM144, SNAPC3, PGM1, SLC35B4, PMPCA, DYNC2I1, ENO2, DCAF13, ATG10, PPP2CA, GABARAPL1, ZNF142, SCO1, ZDHHC6, FBXW11, AMPD3, DDX55, LMBRD2, GSTA4, GRAMD2B, SLC25A44, CASP10, HSPA4, MANF, KLF11, GEMIN4, MIER3, HNRNPF, EIF2S1, SLCO4A1, RCC2, BBX, HSPG2, HACE1, YTHDF2, UMPS, NDOR1, TUBGCP4, HNRNPU, CAMK2N1, DYNC2LI1, PSMD12, F11R, CDCP1, ALOX5AP, GPR75-ASB3, PJA2, ETF1, PKD1L2, YIPF4, NPEPPS, SLC2A3, ATP5F1A, TM4SF19, P4HA2, FBXL2, NCKIPSD, SRSF1, ZNF777, S100A2, GAL, SMYD2, CALU, HNRNPA0, DPM3, CXCR4, CSF1, RUMY3, PREB, RBPJ, RPP38, RAVER1, NOTCH4, ESYT2, TCAF2, NF2, RIOK1, USP32, LSM2, TNIP1, MIMS1, TNFRSF9, POLR1B, RBM28, GPI, ACACB, ABCD3, ALKBH5, IDH3A, ITPR3, FUS, NUCLEOLIN, ANXA9, WSB1, R3HCC1L, BTN3A3, MKLN1, OGA, CALCOCO1, LSG1, BEND5, PLOD1, FDXACB1, PARP14, PRADC1, SLC44A5, ASB9, ZNF397, PHF3, SERPINA3, SSH2, NUDT22, SLC44A1, INSIG2, PHF19, UBE2L6, ABTB1, ANKZF1, PDLIM5, PRRT1, PRPS1, WDR77, PSME3, LRRC47, LGALS8, PDCD11, APBB1, GYS1, NFE2L1, TCP11L2, AKAP5, EIF3J, HOXB2, UBE2S, WDPCP, NOG, PITPNB, PSMA3, KDM2B, ABCF2, ZFP90, ADAMTS4, RBIS, TRMU, BORA, CUL4B, POLR1G, MELTF, RIMKLA, SMN1, CIRSR, NTSR1, IFT46, SLC9C1, WDR45B, PFKL, TIMM17A, ZFP36, COG2, CA5B, CAPRIN2, STC1, DPCD, NOL11, RRP9, HLTF, POFUT4, INTS15, EIF2B2, SLC2A1, PPIL3, HNRNPD, RMND5A, GRWD1, SLC16A10, YRDC, RAB6B, WASHC3, ATP5MC1, ECT2, KDM4B, PSMD5, TGIF2-RAB5IF, MAX, TXN, KCNMA1, RNF175, TMEM123, OPTN, KIFAP3, ITM2C, PAM, USP9X, EMCN, ANKMY2, CDCA8, CPT1A, B3GNT4, ANGPTL4, APOBEC3B, TMEM87B, NIBAN2, LRRN3, SAMTOR, SMAP2, EMC6, PSD3, CYREN, CCDC74B, PTPMT1, DIMT1, DPYSL2, RNPC3, TNFSF15, WDR74, CDH23, BHLHE41, CUL3, GOLGA8N, ZNF382, ANO7, MAPK7, ADISSP, SNX30, IKZF2, SLC2A14, CCND3, RGL2, VCP, L3MBTL1, ZNF404, SHFL, C20orf96, TSPYL2, UBXN6, MATCAP2, NDFIP2, ADGRL3, SLC25A33, SFR1, NTS, BICD1, TTC13, TMEM138, CRYBG3, CCNF, DENND5A, RLF, TMEM185B, RAB5IF, PXMP2, KIF20A, DBF4, FAM219A, LPIN3, TMEM45A, VANGL1, PNO1, ATXN3, C1RL, FOXC1, SIGMAR1, TXNIP, FSCN1, SLC52A2, RUFY2, UBE2G2, UTP4, PPM1G, PARP16, SF3B4, NXF1, GAB1, MCF2L2, LRP1, PLEKHH2, ARL6, EIF4G1, ACBD4, IAH1, PPID, E2F4, TRA2B, AASDHPPT, CLDN4, POLR2B, MSI1, SIRAL1, SEMA4B, CCT2, NBDY, SRSF6, BCS1L, PROS1, SNAI2, JPT1, LPAR3, PAX8, GPR160, PSAP, TIGAR, PRELID2, PSPC1, ENO1, PFKP, UTRN, SSBP2, MAPRE2, CENPE, ZNF160
